Gene lists read by software from the paper's tables and supplementary files (Rummagene). Names were converted to human gene symbols, whatever the organism studied; row order is not kept.

Genes (31): PTPN22, PRKN, PTPN2, TNFSF4, RTN4IP1, NPAS3, TRIM33, SCHIP1, KMT2A, PARD3B, KAZN, OPCML, PDE4A, COG5, ZFHX3, PLPP1, MED12L, PAG1, PPP1R1C, WWOX, SYNE1, EBF1, GRM7, TMEM132D, ETS1, RBFOX1, TENM3, MTR, EPSTI1, SH3TC1, MACROD2
Column: fimmu-14-1303675.nxml-Table_1-Genes

Paper: PMC10800382
